Source: Rummagene, which extracts columns of genes from supplementary tables. Genes are given as human symbols even where the study used another organism, and not in the table's order.

Genes (18): DCAF4, GLIS3, CDH8, ADTRP, EFNA5, DAB1, CACNA2D3, ADCY8, DNM3, AKAP6, CADPS2, CDH20, CSMD1, ETV1, COL11A1, DGKG, DPP10, ELAVL2
Column: 41467_2023_39946_MOESM1_ESM.pdf-0-Gene
Caption: this case single cell expression levels are considered as statistical units (violins in Fig. **S1**)  Supplementary Information

Genes (21): KCNIP2, NSF, OPCML, POU6F2, PBRM1, PITPNC1, MBNL2, MEGF9, NYAP2, HS3ST4, HTR2A, LPP, MEIS2, OLFM3, LINGO2, GRM8, NPAS3, KCNH5, MAST4, NTRK3, PTPRD
Column: 41467_2023_39946_MOESM1_ESM.pdf-1-GRM3
Caption: this case single cell expression levels are considered as statistical units (violins in Fig. **S1**)  Supplementary Information

Genes (21): ZEB2, SND1, SPRY4, SEMA6D, SCAPER, SORCS3, SEMA6A, ZNF521, TRIB2, ZNF608, TMTC2, TRPM3, STXBP6, TSHZ3, VPS41, SOX5, RORA, SGCZ, RO60, RIMS1, TCERG1L
Column: 41467_2023_39946_MOESM1_ESM.pdf-2-PTPRT
Caption: this case single cell expression levels are considered as statistical units (violins in Fig. **S1**)  Supplementary Information

Genes (998): HMGN4, H4C12, CIMIP7, PFKFB4, PIGW, SREK1IP1, RUNX1T1, GRIN2A, CCDC32, PSME4, SUN2, PITX3, EFCAB5, APEH, MEX3B, NFS1, HAX1, CUEDC2, UBE2M, PCDHAC1, GPR26, DPYSL4, MACROD2, CKB, SULT1A1, SLC5A11, CCM2, CAMKMT, INO80, C3orf18, PPIA, BNIP3, ABT1, CLSTN2, S100A13, CCDC24, NPIPB9, PRR11, PCDHA2, METTL2B, NREP, DUS2, BBC3, GAD1, CRTC2, DLGAP1, ARF5, SBNO1, PRR7, SLC7A6, KCNJ3, DGKZ, ARL6IP4, RHEBL1, ZFYVE19, PTPRO, PCDHA10, CHP1, GAPT, KMT2E, NR2F1, PTPRJ, HPR, FLOT2, IMPDH2, SPAST, DZIP3, RBM39, HYAL3, GATAD2B, IL20RB, USP19, MGAT3, EPHA5, GET1, NEK4, BAD, PPP1R3C, TCERG1L, ACSL5, NME9, SYT1, GMPPB, LRRC24, GRK6, TET2, PTPRF, NAV1, WNT3, NT5DC2, NFKB2, ARL17B, EIF3CL, POM121L2, SUPT4H1, ESRP2, MDH1, FBXL4, TSPAN31, MARK3, ARTN, ANKS1B, ROMO1, XRCC6, TOB2, PCDHB16, ERI3, NUDT12, PITPNM2, DPP4, SIX3, NSF, DDX27, ATG13, CHADL, GLDN, DPEP3, MTSS2, ATP5MC1, ARL13B, SYPL2, NAGA, NAT8, RAB13, CDH8, GLRX2, ANKRD44, HARS2, PHACTR3, METTL1, PRSS16, PHYHD1, STPG2, DOCK3, HARS1, ZNF322, SZT2, RO60, RTN1, TMA7, NKAIN2, SNRNP35, SENP6, SP4, MPND, ALAS1, KCNB1, CHMP2A, MACROD1, SYNGR1, GNL3, ACP2, DPP8, ATAD2B, SLC35A4, PCDH17, IST1, TNRC6A, APBB3, KMT2D, PSMA5, NCAPG, ZNF609, RORA, DNAAF19, LCAT, ZSCAN12, TLK2, HBEGF, SATB2, MAPK8IP1, OGFOD2, ATF4, SHISA9, NPAS1, GALR3, PCCB, GABRG3, FBXL17, NAGK, PPP1R16A, TWF2, AMBRA1, EIF5, ARPP21, NDUFS3, ARL17A, PSD, FBXO41, SPEG, H3C12, RBM12, CSE1L, SMG8, CDKAL1, FOXP1, PSRC1, CCL3L3, JMJD1C, ADCY2, PDGFB, MED28, CDC14B, LAMB2, ATP6V0B, LRRC37A, PDE7A, JAKMIP3, ARHGAP15, DYSF, IGSF9B, DDN, MORC2, F2, AVIL, MZF1, WDR82, MEI1, PLEKHM1, C8orf82, KIF16B, CAMKV, SPPL2C, KLC1, TUFM, S100A1, OS9, ATXN7L2, EEF1AKMT1, UBXN2A, OR11A1, FBXL6, TRIM37, ZNF584, GNB5, SORCS3, GCHFR, SLC35D2, ZNF23, TNIP2, SREBF1, GCC1, KCNH5, EPB41L1, MXD3, PSMC3, ELAPOR1, CHAF1A, MAST3, SLC35G2, ITIH3, DALRD3, DHFR2, ZNF385D, CTRL, CYSTM1, CPSF1, CCDC134, MAN2B1, SLC12A4, TP53I3, PCDHA3, GBF1, ATP23, DESI1, NCK1, RABEP2, NKX2-8, TMEM160, L3MBTL2, CDH7, TMCO6, IER5L, FOXH1, PIK3R2, INTS3, CNBD2, PCDHA6, AAR2, KCNIP2, RFTN2, ZNF821, STIMATE, RAB3A, MST1R, PGBD1, ZNF638, HDGFL2, ITIH4, SELENOM, ATXN2L, ESRRG, ZNF446, EFTUD2, ZNF800, LMBR1L, GLIS3, NPIPB8, CACNA1I, ARID1B, CELF1, PFDN1, CYP2D6, ZSCAN23, SLC49A3, CNOT4, KDM4C, ATXN1L, RAB11A, ZBTB45, ACP7, PHF2, MADD, NKIRAS1, H2BC11, GABBR1, NEGR1, DND1, ZNF544, ERICH2, ERGIC3, TRIOBP, PLEKHG7, MYBPHL, IGDCC4, DCAF16, EEF1AKMT3, DHRS11, MOB1A, DMXL2, ZNF34, LCA5L, TSNARE1, PPP2R2D, TNKS2, H2AC11, H1-0, CDK4, DCC, ERAP2, DPYD, PCDHA1, ASIC4, XPNPEP3, COA8, CSRNP3, ARHGAP35, TUSC2, PCBP2, LAP3, SLC22A23, DDB2, CPEB1, TRIP4, BAHD1, MRM1, LARP7, NICN1, POLR3H, ELAVL2, OGA, PCDHGA11, PHETA2, MTMR4, MYL5, SH3BP1, DUSP11, PCDHB5, CACNA1E, ST3GAL3, SGCZ, ANKHD1, PLXNA4, TRMT61A, SF3B1, IPO13, NTRK3, CELSR3, SLC27A5, PAK4, PAPLN, TAPBP, DHX38, RBM6, CYP27B1, STIMATE-MUSTN1, DLL4, TENM4, SLC39A13, SHISA4, RANGAP1, CEP250, TMOD3, CENPW, UBA7, IMMP2L, PLCL1, HYAL1, NPRL2, ZFTRAF1, ZNF367, PCDHA13, SRA1, GCAT, FAM228A, P4HTM, SLC38A3, JTB, C10orf95, DNAH1, DPEP2, NFAM1, NUPR1, STAU1, AMT, KIFC2, CIP2A, TCTA, REEP3, FOXO6, NPIPB7, TSFM, PURB, ITIH1, SLC7A6OS, NCOA2, PCDHAC2, GNAT1, LARGE2, SERINC2, IGIP, GGNBP2, CACNB3, PRMT7, POU3F2, SREBF2, SLC25A20, NYAP2, GJC1, GATB, INKA1, RERG, ZNF7, ZNF165, CACNA2D2, PAIP2B, TAL1, PCDHA4, ZNF324, SLC68A1, MPHOSPH9, GOLGA6L9, SPAG4, RFT1, ZNF324B, SLC26A6, NOLC1, BTRC, FLRT1, DENND4B, CYB561D1, FKBP1B, PCDHGC4, VPS28, PRKAG1, NUP188, MYO19, RABGAP1L, SMDT1, TSHZ3, PPRC1, CREB3L4, PEF1, A1BG, PDLIM7, MARVELD3, NFATC3, FAM193B, CPE, ZNF132, CPNE1, NUP210L, ZMAT2, SH2B1, B4GALT2, SRSF4, NDUFA2, PTPA, MUSTN1, ADTRP, PLA2G15, PTCH1, NSRP1, MIEF1, CDH4, EP300, PRKAR2A, LRRC4, BMPR2, PRELID1, TTC21B, BRWD1, GLT8D1, TEX44, MSANTD4, SULT1A2, IL27, NR1D2, BCL11A, LRRC37A2, PPA2, CENPM, XRCC3, NISCH, SCMH1, IK, RMDN3, PHF5A, ATP8B2, AVL9, PLK2, HOOK2, ARIH2, OR5V1, CR1L, SNU13, H2AZ2, SNX29, DOCK2, MCEE, SGF29, CHUK, COL7A1, BSN, LRPPRC, CWF19L1, PPIP5K2, FSCN3, CD14, OR2H2, DCAF4, NRBF2, BAP1, ZC3H7B, MBNL2, TMOD2, TONSL, PLCL2, KALRN, LDB1, BANK1, ZKSCAN3, CSDC2, SMPD3, LRGUK, TULP4, ZNF251, DEPDC1B, TAPT1, QRICH1, UBXN6, COG5, LAT, SBK1, STAMBP, AKAP6, VAC14, NOL12, GOLGA6L19, PROS1, ZFYVE21, ARMC1, H2BC12, TRIM38, FBXL15, ALOX5, CD19, HYI, EDEM2, TANK, HP, NCAM1, RPL15, SKA2, SERPING1, THSD7B, CDK2AP1, SHISA8, CDC42, MPV17L2, UBE2Z, SHANK3, GAK, PPM1M, PCDHA11, ARHGAP27, TREX1, NSUN3, METTL13, MICU1, PCDHA7, NFATC2IP, GGA1, BAIAP2, NPAS3, H2BC15, DNM3, GLCCI1, PCGF3, TRIM27, EEA1, IGF2BP1, ZSWIM6, PRKD1, ARMH3, MCU, MACIR, PPM1E, EHBP1, DTNBP1, TPRKB, IHO1, PSMG4, TRIM31, DNAH10, EXT1, VAMP4, SCG3, FAM193A, OAZ2, TNRC18, MST1, ZFYVE28, OR8B3, C1QTNF4, SORT1, MAN2A1, CRHR1, SLC39A1, KDM4A, MICALL1, AGAP1, KMT5A, EXOC4, H4C9, CCL4L2, ZGRF1, GOLGA6L10, SPMIP2, TIE1, ANKRD54, AP1G1, EPB41, UBD, GPX6, UBE2N, USP4, FAM120A, CDH9, CTNNA2, MRAS, DVL3, MYOC, ERBB3, AFF3, MON1A, PSEN1, WRN, CCDC71, RECQL4, PTPRN2, FAM76B, MED27, TFDP2, TPM3, NCKIPSD, IFRD2, SFMBT1, KNSTRN, OR2B2, LMF1, LCORL, FAM180B, MRC2, PDE4D, RBM5, FGF8, VWA5A, CELSR2, PMFBP1, SH3D19, LTAP1, ANAPC4, MYO6, IVD, SLC4A10, KANSL1, FHIP1A, CALN1, WBP2NL, BAG5, GFOD2, COL16A1, TRAIP, CRAT, CADM2, EIF3C, DBN1, EIF4EBP3, OSBP2, NDUFA6, SEPTIN4, UGP2, WDPCP, SLC4A9, SCAND1, PCBP4, GRIA4, EPHA3, NFIX, GPX1, TMEM89, TRIM28, SPI1, IP6K1, RIMS2, FNBP4, LGALS2, TTC29, WDR46, ZNFX1, C22orf23, RPL8, PHF20, SH3GL1, MARS2, TNNC1, ZNF311, NOL4L, VPS54, SRPK2, PCDHA9, ABCB9, RHOA, NUP160, PDE4C, RBL2, MAPKAPK3, EGR4, RPS5, RBM25, RNF43, CTPS1, ZBTB22, THRB, UBE2E1, DGKQ, MECR, MYBPC3, SH3GLB2, IQCN, SAXO2, ERLIN1, ANKHD1-EIF4EBP3, DOLPP1, RTF1, MTCH2, CACNA2D3, OTX1, OR8B2, BTN1A1, TNFRSF13C, SPCS1, RNF123, UMAD1, RNF4, UQCC5, CTDSP2, SEMA3F, MTFR1, TSPOAP1, LYSMD2, TINAGL1, DNAJB7, KBTBD4, EXD2, C3orf62, PBRM1, LPP, ZNF777, TMEM258, ZNHIT3, MED8, DDX28, FILIP1, SYCE2, STAG1, ATP2A1, GNAI2, H4C11, OPN1SW, ATRIP, PTPMT1, NRXN1, HSD11B2, HSF5, PURG, SND1, TMED4, IKZF2, KLHDC8B, CCDC93, WDR6, CDC42EP1, ZMIZ2, CUL9, HABP4, LRP1B, SMYD5, SPNS1, ARHGAP39, GRIN3A, RILPL1, STH, ST13, RAI1, SLC6A4, SH3BP2, GPD2, BTN3A3, SLC8A3, PREX1, LONRF2, HHLA2, SLC27A3, RBMS1, SLC6A9, GALNT3, MTMR2, BTN3A2, GCDH, CPD, CALU, ZC3H4, NR4A2, AMIGO1, MCUR1, ACO2, GPT, RPL3, SAE1, H2AC12, TAB1, PLCB1, PSMG1, FZD2, SH3BGR, H4C8, DRC2, PKD1L3, MEF2C, SIRPA, ZNF391, TMEM170B, WNT10B, BLOC1S2, ALMS1, SPPL2A, TTLL7, PCDHA5, CHST10, WHAMM, TEF, WDR55, MIGA2, SORBS1, TAT, GSTM3, CEP57, EFNA5, HACD3, GARIN1A, MSL2, AP3B2, SCAND3, NOVA1, FAM228B, PHGR1, ARFGEF2, APOBR, FBXO31, CDHR4, AMIGO3, AGBL2, RNF182, HMGN1, MSMO1, CCDC149, ZSCAN9, NPM3, PAM, PALM, CLN3, GRM8, ZNF184, PHLPP2, PELI1, STAB1, AUTS2, ZNF517, IL12RB1, H2BC5, RPS17, GRM3, CCDC39, CTNNB1, BTAF1, OR12D3, GOSR1, LNPEP, RBFOX1, LMOD1, ZNF501, SALL1, CGREF1, PTPRT, GRID2, ZNF385B, TSNAXIP1, SLC39A8, KHK, GPR137, GLYCTK, GSTM4, COPS7B, PAX4, GFAP, IP6K2, PTGER3, DPH2, DERA, CCL3L1, VPS41, MYH15, SNF8, MAML3, HCRTR1, MPO, PCDHGA5, STX19, RAD51C, MTRFR, COL11A1, PFN4, PEX16, FAM153A, DAG1, ANK2, AKTIP, NPIPB6, NR1H3, PHF7, ZNF19, VPS37B, LRRC14, MAST4, PPP2R3A, KLHL29, UQCC1, POU6F2, NLRC4, GIN1, AGBL5, IPO9, ZFYVE1, ZKSCAN4, ELOVL3, BTN2A2, DENND4A, DDX56, MAPT, ADGRB1, ARF3, BTN3A1, PTPRD, HPS6, RAPSN, FOXO3, TEX14, WNT4, CCDC9B, FKBP11, TCF20, CAMTA1, DISP2, MFSD2B, TUBA1B, BTN2A1
Column: 41467_2023_39946_MOESM4_ESM.xlsx-Gene_sets-Gene_set_IQ_

Genes (1716): AP3B1, GABRA6, RAB3A, SLC22A23, NBAS, ZCCHC2, PIAS2, GALNT7, PFDN1, TTLL11, PCBP3, ACTR1A, ACTR1B, MLXIP, KCNQ5, CSNK1G2, NAA40, AK5, IFT140, EIF5A, RAB3C, CRAMP1, FAM222A, EXOSC6, MAPKAP1, SAPCD2, SRP72, NXF1, CDC42SE1, SLIT2, RIN1, DCAF1, N4BP2L2, RIMS3, CUX1, PPP1CA, KIRREL3, ASNS, GMEB2, CADM2, MEPCE, RAB3GAP2, SNAPC5, ADGRB1, MEX3B, RGS17, USP19, KIF20A, SOX2, H2AX, PTPRT, SUPT20H, BCL7C, PITPNM2, SYNE1, SYT14, RTBDN, GON4L, ZDBF2, SMARCD2, SGIP1, BMPR1B, PRDX2, CRTC2, CLVS2, APBA1, MATCAP1, MPDZ, ZNF142, ARC, LBX1, LPP, MED19, VPS8, SLC29A4, LUZP2, MYT1L, RBM4B, USP33, C11orf87, CDH15, AGAP3, ZNF536, BSN, GPS2, ANKS1B, TAFA4, NME5, GLYR1, WNT1, KCNG1, TOP6BL, FOXN2, ARHGEF26, GRIK4, ASIC3, DHX30, PLEKHM1, PRR12, P4HTM, PCBP1, MTMR4, HMGXB3, CACNA1H, ZNF618, OTUB1, APPL2, PPP1R9A, TERF2, ST13, HNRNPH3, SLC35E2B, NR1D2, BICD1, GTF3C2, KATNAL1, SMG7, UBE2V2, DNAJB12, RNF25, ZFP64, SEC23A, AGAP2, ACTR2, CIP2A, LMO3, HMBOX1, CCDC12, CSDE1, WAC, PDK2, MAPK7, ZC3H10, TUSC3, GNG3, KAT5, CNNM2, TCERG1, CELF2, TMPRSS5, CHTF8, DRG1, CTNNA2, ARHGAP20, GPR75, MAST2, KCNF1, CDCA7, KHDC4, DNAAF5, FGFR1, CC2D2A, HERC1, PDE11A, CEP120, PPRC1, CALN1, SORBS2, NFIA, KMT2E, GPBP1, GJC1, DUSP14, ANKRD11, CARMIL2, GNG7, AKAP10, BABAM2, PAM, SEMA6A, PCDHGA11, NDFIP1, RBM27, RBBP6, CSTPP1, PHLPP2, NRG3, NR2F1, HABP4, SIN3A, KALRN, NRCAM, NTM, SHPRH, RUFY2, EWSR1, USP28, LENG8, USP4, ZNF365, RGS6, CADPS, DENND1A, ETNK1, BTRC, POC1B, SBK1, ZRANB2, UNC80, ZNF407, RBM5, SNRNP200, DUSP26, THOC5, PTPN4, TRAPPC1, MAP4, CENPM, BTBD3, TAF6L, LRRC7, DNM1, RUSC1, PARD3, ZIC1, ARHGEF17, FAM3C, POLDIP3, CHD2, FAM186A, LSAMP, FBRS, NAV1, RSRC2, PKN2, PCDHGA1, CSMD2, VAC14, TUSC2, PPP6R3, TNRC6A, CERS6, B3GALT2, DNM3, PYGO1, EPB41L3, DGCR8, SNU13, ARMH3, KANSL1, NUMB, SMARCC1, PPIP5K2, YEATS2, DPP6, GTF2I, FOXO6, SF3A2, LRFN2, SPRED2, TACC3, NR4A2, SPEG, CDC6, SNX32, RSRC1, LMAN1L, ANKRD36, CRYZL1, ICA1, HGS, ATXN7L1, TTL, CPNE2, NBEA, SP4, TSC22D4, NPDC1, DOK5, PRKDC, LRRC4C, SCAPER, CENPV, CTTNBP2, TTC28, NOL4L, AP2B1, LHX5, OPN1SW, ATP6V1D, ELMO1, TOB2, ERGIC1, TUBG2, TRIM8, DENND1B, PJA2, ATP1B3, PITPNC1, CACNA1E, PLCB3, DLX6, FMNL2, EFTUD2, RANGAP1, BCL11A, TBC1D8, CADM3, RNF10, HEXIM1, LARP4B, RSF1, UNC13C, LRFN4, ARFGEF2, SERGEF, RAB40C, RBM6, SSBP2, IQGAP3, ZNF804A, NCOA2, CDH8, TNRC6C, ZNF280D, BAP1, CDH10, UBAP2L, RANBP6, CAMK1D, SAMD14, TERF1, ARID2, NECAB1, SATB2, GPHN, SLC6A15, CA10, RNF4, FGD4, TAF6, PRKG1, NTAN1, CBX6, JAKMIP3, PTPN23, SLC6A17, POU4F2, SPTBN2, DNAJC13, MEF2D, NES, MTA2, ZFPM2, HDAC9, ERCC3, PTPRS, STK32C, PPP3R1, ADARB1, CACNB4, CCDC85A, TIA1, TCF4, SPRED1, AGAP1, ADCY8, PPM1L, ARRDC3, CSNK1G3, ZBTB10, PREPL, RBM15B, LRRTM4, STUB1, CRACD, MAPT, GPBP1L1, FUBP1, FOXP2, DEPDC1B, TOP2A, RTN4RL1, GRM1, CLCN3, AKAP6, FOXK2, MARK2, ROGDI, PPP1CC, QRICH1, GABRB2, CDK12, TERF2IP, FIGN, LLGL1, INTS6, SNX17, MAGI3, AMD1, EDIL3, CSPG5, CALB1, FAM78B, BCL7A, SCG3, RABGAP1L, ZCCHC24, KLHL1, SOX11, LINGO2, PRICKLE2, ZCCHC8, DCTN3, DRG2, ARHGEF12, FLRT1, KLF9, VIRMA, SLITRK6, MIB2, TMPO, RERE, KCND3, SETD2, WDR45B, ZNF335, AKAP9, CMTM4, TNPO1, DCAF7, GABRB1, CEP250, FBXO11, KIF13B, FRRS1L, ZBTB35, ZNF462, SPRYD3, AP3B2, NELL2, IRF2BPL, FAT3, ATOH7, CRHR1, STRADA, EFNB2, PGAP4, KCNIP4, CHML, RIMS1, DGKI, NYAP2, NEFH, PCDHGC5, KLC2, GRM7, WNK1, DGKZ, ELOA2, ANKRD45, MYCBP2, SIPA1L1, CAMK2N1, INTS2, SPIRE2, STAU1, KCNH1, CACNB3, BLTP1, KLHL29, CABP1, FGF11, PRR14L, SF3B3, TUBG1, DDX19A, SYT7, NPTX2, CSDC2, CAPZA2, UBE2E1, STXBP1, NOL4, DLG1, ULBP1, NDST3, TULP1, GGT7, RSBN1L, ZC3H6, ATP6V0D1, ARHGAP33, AUTS2, NFATC2IP, TRANK1, HTR1A, BMAL1, EFNA5, CNTFR, BRIP1, E2F4, CACNA2D3, MAU2, LIN7C, KAT6A, RPTOR, PRMT8, DTNA, STIP1, ADGRB3, ATP2B2, FOXG1, PRKCD, API5, ATXN7L2, HSPA12A, VLDLR, EXOC4, CCDC92, DRAP1, CSRNP3, IPO13, CBX8, HNRNPD, LRTM2, CAND1, VPS45, DSCAML1, LHX6, ARHGAP35, LHX2, ZNF608, EBF2, INTS7, CDH4, GPR61, KLF16, ENHO, FBXL20, MEF2C, SANBR, ARL3, EPHA7, TMTC2, AP4M1, TCF12, PRPF40B, CBL, ALK, GALNT13, MIER3, RSBN1, CDC20, EDC4, MNT, AMBRA1, ST6GAL2, GBF1, SIX6, ROBO1, C3orf70, NSF, RAB1B, PGAP3, TRIP12, SH3GL1, QTMAN, ASTN2, STK32B, GCC1, EXOC6, ENSA, SH2B1, PMF1, MCHR1, CLINT1, MCM4, NDST4, UBE2C, ATXN1L, HTR3B, SRGAP1, KDM4B, GAS7, TULP4, CYRIA, FCHO2, ELAVL2, GPR137, ARNT, PIP4K2C, LMBR1L, PELI2, ATXN7L3B, MEX3C, FARP1, SLC35D4, TCF25, KCNH6, TMEM131, NEGR1, ACTN1, ALMS1, NCAM2, DHX15, SOX8, PARP1, PHF21A, SCAND1, HDLBP, DSCAM, SCAF1, BCL9, ECE2, LRRC4, TSHZ1, FBXL16, NPY1R, DPF1, GPATCH8, PTPRO, PRIMA1, TRIM37, RBM23, GNAI3, DNAJA1, ARHGAP1, TATDN2, NEDD4, GRM3, CTDSP2, PPM1B, SOS2, TLE1, ZNF609, GTF3C1, RPRD2, PCDHGC3, SPACDR, CRB1, TMTC1, MLLT11, SUPT16H, SMCHD1, NFATC3, STK24, FAM53C, HMG20A, PHF21B, RIPOR1, NCKIPSD, MMP16, ABCB9, SRCAP, PIK3R3, BRINP3, RHEB, ELP1, TAFA5, RGS7, DENND5B, LINGO1, WIPF2, NREP, B3GLCT, TUG1, KPNA4, FAM43B, CNIH3, GNB1, RGS2, POU5F2, PPP1CB, USP3, NT5DC2, ADGRB2, GABRR1, SORT1, AGRN, HAPLN2, GTF3C4, FIP1L1, TFAP4, BMPR2, NRXN3, ATP5IF1, YTHDC2, GIT2, JADE1, SF3B2, ARL15, CCDC43, C8orf34, TAFA1, RO60, PSME4, TRAIP, RNF20, CXXC4, CNTNAP4, SNX27, MYRF, RNF40, RAB6A, AHSA1, OPCML, OSBPL10, PIP4K2A, DMRTA1, PRPF40A, EP300, ULK3, PHF10, XPO1, PPP2R5B, SLITRK1, CRTAC1, WASHC4, LARGE1, ETV5, FAM120A, VGLL4, KCNC4, DCLK3, FBXO30, HS3ST2, INPP4A, SHC3, PCBP4, SPHKAP, CHORDC1, WDR1, ZFAT, NICN1, EGR3, PRMT5, SYNCRIP, HTR2A, MAGOH, RSL24D1, SH3GL3, CDK5, SYNDIG1L, CHRM3, MAPK9, RHOBTB2, TMEM245, GRID1, NPY, CDK4, SNX4, CDCA5, STOX2, IER3IP1, PTPRD, ASB3, CPNE4, KDM4A, PRPF18, UBE3B, CACNA2D2, ATXN7L3, ARPP21, SKA2, PICALM, TGS1, SLC25A12, SESN2, TUBGCP4, CSMD1, ST3GAL2, ADAM11, INKA2, SPATS2, DGKB, POLR2A, CYRIB, CRACDL, CAMTA1, MBD5, CAMK2A, TANC2, KCNH2, NXPH2, SYT11, DENR, NRXN1, NLN, DAB2IP, ZMIZ2, NCOA6, DRD1, SMURF1, RPL15, SLC6A9, PARD6A, EIF4G1, IGSF11, GNAT1, MTMR2, ENOX1, ASIC2, ZEB2, TP53INP2, RCOR2, C11orf68, SZT2, THSD7B, ANKRD13D, HNRNPK, HTR3A, IPO9, SHANK2, HERC4, GDPD1, TRAPPC6B, LCORL, IQSEC3, MORC2, SORCS3, SECISBP2L, UTRN, SIRT1, TBC1D5, RAPGEF4, AHCYL1, KCNIP2, ARL17A, CABP7, KDM3B, ZNF148, ARID1B, EML5, WDR48, PLK2, DNAL1, COL23A1, SEZ6L, CSNK1G1, HTT, EPB41L4A, FLII, DBN1, DORIP1, SBNO1, NF2, CTCF, HMGB2, FRMD3, DPP10, PANX2, RBFOX1, SLC24A1, RBM14, TSC22D2, YLPM1, PTPRK, ARMC1, DDX23, SMIM43, ARF3, ATP2A2, ACVR2A, SLC45A1, CPNE7, CCDC117, GPR62, PHF20, SCYL1, CPNE3, KANSL3, PTPN9, ANKFY1, BEGAIN, TFAP2B, NRAS, SLC38A2, SORCS1, CACNA1C, NRBP1, ATF1, TP53BP1, PCNX3, HPCAL4, NEURL1, SEH1L, NRSN1, NPTN, TTC19, SUN1, CACYBP, PDE1C, WDR6, OGA, OSER1, KNDC1, NCAPH, UBE2K, DYNLRB1, KCTD10, MYL6, SGCZ, PDE10A, AKIRIN2, ATF7IP, HCN3, GPR63, SAMD12, MTMR3, ARL2, FOXJ3, SLC24A2, NISCH, ZDHHC2, SUFU, MADD, TRIM23, NLGN1, EPRS1, MAP1LC3B, ZFYVE28, DOCK3, UBQLN1, VPS29, LRP12, EPB41L2, FXR1, LRRN3, VPS33A, CAMKMT, RIMS2, EAPP, SIK2, FSTL5, GRIN3A, TOX4, CDH12, PIRT, PDE7B, PTPN12, ADGRA1, MON1B, GABRG3, GPC2, PDE1A, GATAD2A, JRK, EYS, BLOC1S2, PCDHGC4, GID4, MYT1, ZW10, DMXL2, AP1G1, CAMK2N2, KLHL18, PPM1G, POU3F2, TAFA2, PLEKHA7, GALNT17, UBQLN4, GRIA1, SCAMP4, CNOT4, MIDEAS, PPP1R1B, BTBD7, TPM3, KCNH5, ZNF385D, SYBU, TBR1, ARHGAP39, KCNAB2, MAD1L1, SLC39A10, PAQR6, PRKD1, ADD3, FAM168A, SETBP1, RASL10A, UNC79, SREBF2, LHX9, TSHZ3, PDZRN4, MTCL1, NFASC, PCDH7, NELFB, ALKBH5, RARB, MICU1, GLS, PRPH, KIF5B, ABCG4, MYO16, ZSWIM8, GALNT16, UBE2I, BCAN, PPP2R2D, DAB1, PALS1, AP2S1, GABRG1, RUNX1T1, LARP4, ANKIB1, PTPRN2, HMGCLL1, SGTB, ZNF689, HAPSTR1, CCDC184, SEPTIN3, IGSF21, TENM4, DNAJC17, C12orf43, MAS1, THRB, OSBP2, AKAIN1, NVL, PDE2A, RGS12, ITSN1, STT3B, TEF, HS3ST4, RNF216, DBF4B, TOM1L2, MAP6D1, UBN1, KCNS1, TSSK6, GTF2IRD1, ZZZ3, USP34, LARS1, MBP, STH, SNX21, GAS2L1, ZBTB34, HDAC4, CRK, CABP2, SIX3, EPHB1, COX8A, CDH20, ZC3H7B, TUSC1, PCM1, SAMD8, PHIP, TRPC3, AREL1, CKAP5, LRRC3B, MCU, RAPGEFL1, AKT3, REV1, PPP1R21, USP37, MAN1A2, PCDH17, IWS1, GRID2, RHBDL1, RASL10B, PRKN, KLHL2, SOX5, IFRD1, SLITRK5, PCSK2, ITCH, DPF3, SNTB2, KNTC1, CCSER1, NTRK2, TRIB2, ATXN1, SON, IFT172, XRCC6, SYT6, TASOR, CFL1, SPOCK1, CCDC47, RCOR3, PTK2, MAFG, PPP1R35, RASA2, GRIN2A, VSTM2A, CACNA1D, BNIP3L, UBASH3B, CDK13, OPRD1, C1QTNF4, CRB2, NASP, DYNC1LI2, AFF3, ADNP2, NPHP4, CCDC181, SMAP1, UNC5C, CELSR3, CNTNAP5, SPRY4, VPS26B, CNTN4, STXBP6, PRKAR2A, MLLT10, CADM1, ATG7, TBC1D28, FOXB1, CASC3, PRPF39, ARPC5, OSBPL11, ANAPC4, CDC73, PCGF3, PHF2, RIT2, ERC2, KDM4C, TMEM74, ZNF821, TSGA10IP, TET3, PLCL2, TENM2, DCP2, EIF5B, HSF4, ARHGEF25, SMC4, PNN, GRM2, RNPS1, PKP4, YPEL4, MED1, PRPF6, PHACTR3, NR3C2, SFSWAP, CUL3, PPP4R1, MIS18BP1, KIFC2, SRGAP3, JAZF1, SNX6, CLSTN2, TOGARAM1, EPHA5, ZBTB46, BAG5, ZNF512B, ADCY2, EGFLAM, PITPNM1, PAFAH1B2, SETDB1, BEND7, LRP6, PROSER3, SLC24A3, AVL9, BRD8, OLFM3, MBNL2, UBTF, CNTN3, RALBP1, SLC38A1, GRIA4, RBM4, PA2G4, CLDN20, GRM5, PRRC2C, GUCY1A2, SEC24C, ACTB, ZFPL1, SEMA6D, TCHP, CDH7, TMEM151A, NRG2, ANK3, KCNN2, YY1AP1, PELI3, RALA, NFIB, ZFR2, NPAS2, SLF2, BLMH, CLIP1, SLC35F4, NCOR1, DGKG, CTXN3, EPN2, PTPRN, CADPS2, PPP6R2, RPS6KA2, TH, ADD1, VPS37B, MAB21L1, PTN, STK25, DOCK4, MAST1, OLFM2, CELF5, TTYH1, CHD8, SART1, RYR2, PENK, GFAP, DR1, PDPR, NUDCD3, RANBP1, PFKM, AKTIP, BRD10, SGSM2, TFAP2D, GPD2, TCF20, NEK4, LONRF2, FUT9, PBRM1, AP1B1, POU6F2, RALYL, TLE4, CACNB1, DUSP7, PLD5, PAFAH1B1, RHOA, RBM12, HIP1, MAP2K1, MN1, TRPM3, CELF1, CALB2, NEK1, DHX38, VPS9D1, YWHAB, CHL1, GKAP1, ZZEF1, RGS7BP, SMPD3, CCT7, STAC, DRD2, SIK3, NKIRAS1, ADGRL3, AMIGO1, CNIH2, TMEM132E, FAXC, IP6K2, DCC, FAM193A, LHX8, LIMD2, GRB10, CFAP74, GAL3ST3, DNER, ATG13, ELP2, ANKRD13A, FBXW2, ZBTB4, TET2, FAM184A, PLCL1, FBXO28, RBM39, CUL4A, ST18, PKD2L2, SYNRG, TRABD, HES7, KCNAB3, FANCA, REXO1, ZBTB38, CSTF2T, DNMT3A, INTS15, CGGBP1, ETV1, CHST10, ATG2A, SYT12, PPP2R5C, KATNIP, CHAF1A, GNAI2, SRRM4, MAGI1, HACE1, SCAF4, NEO1, SEPTIN8, POLR3B, REPIN1, NYAP1, DPF2, KCNJ3, IGF1R, PRKG2, WNT10B, DLG2, LRP4, ACD, CELF4, PCDH9, CDK19, PDCD6IP, ASH1L, CTBP2, PMM1, TUBA1C, FAM13B, GLTP, AGTPBP1, MCTP1, GLCCI1, DDX42, MEGF9, ZCCHC14, PIN1, NEUROD2, SCN1A, NCKAP1, DDN, BMERB1, FKBP3, IL17D, ZFR, OAZ2, PRR14, PPFIA4, CAMKV, NCOA5, SMU1, WNK2, LMNA, SNW1, PIP4P2, SCN2A, WDR26, MSI1, ANKRD12, CDKAL1, DEPDC5, MSH3, UBE2W, SHISA9, SMG5, ZFHX4, GATAD2B, TOX3, TRPC4AP, JMJD1C, BEAN1, VPS4A, MED13, PREX1, SCAF11, RELN, FGF14, RHOT2, INSYN1, PDS5B, LDB1, PRKAG2, PRUNE1, FER1L5, R3HDM2, GPR52, GRM8, MDM4, RPS6KB2, TTC8, TGFBRAP1, MSL1, GABRA4, PHACTR4, GRIN2B, WWOX, CTIF, FTSJ3, NKAIN2, MED13L, SRPK2, B3GAT2, MAGI2, IREB2, BTBD2, USP8, TCERG1L, OTX2, OPA1, PDE4C, SPATA2L, PURA, ERBB4, FBXL17, NCOR2, RAPGEF2, TCEA2, NPAS3, SMARCA2, B9D1, SIKE1, PIK3R1, PLXNA4, KCNIP1, CFAP61, EMSY, NGEF, ALCAM, LTN1, FGFR1OP2, CHRM1, CSE1L, DISP3, SLC9A5, KCNH3, LRFN5, FOXO3, EIF4ENIF1, TTC9C, PLEKHH3, STX5, LMNB2, CERT1, CPNE1, C5orf34, ZWILCH, CCDC88A, MPPED2, PSMD2, AKAP5, RD3, XYLT1, TMEFF2, ORC4, NALF1, DPY19L3, FOXP1, TFG, PPP2R2A, SMDT1, RNF123, CBX5, AVIL, IQSEC1, MCRS1, NFIX, TOMM40, NPAS4, ANP32E, TUBA1A, B4GALT2, RNF146, IRF2BP2, MUS81, IGIP, KMT5A, RTL6, ZBTB18, NCAM1, L3MBTL2, LPCAT4, NUP160, SND1, KCTD6, CIART, PCIF1, SRSF6, CHD3, ZSWIM6, B3GNT4, LNPK, GPM6A, PAK1, ZFHX3, NRN1, GABRB3, PIP5K1C, C12orf76, GRIA2, CDH9, KPNA1, SYT1, MACROD2, DDX27, BRD3, SETD1B, MTF2, KCNMA1, ST8SIA5, KCNJ4, DCLK1, HSDL1, TNKS, MAP3K2, RAB11FIP5, ARHGEF2, NUP205, DPP8, PPM1E, SYNE2, SDK1, GULP1, PRR7, COPZ1, C1QL1, PRKRA, ZBTB37, RASGRP1, CORO1C, FBXO41, MAN2C1, NTNG2, BBS7, SRRM3, DYNLL1, LRP1B, PITPNB, TMTC4, RBFOX2, SLC12A5, SLX4, IST1, SMARCAL1, ATXN2L, ZBTB20, RBMS3, NFRKB, NWD2, CCDC14, XPO6, KDM2A, ARFGAP2, BDNF, PAIP1, LRRN2, CRMP1, NELL1, ARB2A, CLK2, ST6GALNAC3, KCNE2, IGSF9B, UHRF1, C2CD2L, CAMK2G, ZNF326, HCN4, ARID4A, HNRNPUL2, CDH6, MSANTD1, CELF3, CNTN5, GGNBP2, NOLC1, CPNE5, ARFGEF1, KBTBD2, SYT17, KLF3, TRAPPC14, FNBP4, CTDP1, RRAGC, TRIM32, ACTR10, DTX3, ARL9, DIAPH1, EPHA4, PIK3R2, KLC1, STIM2, SNX15, ATAD2B, FHOD1, SLBP, TIAM2, ACACA, OXR1, MON2, ZNF521, TAOK1, WDR33, POM121, CENPT, NACC1, RAI1, CACNG3, MAST3, CHRM4, PLCB1, RETREG3, CIT, DBNDD1, SRSF9, DIP2B, HSPH1, LHFPL3, INA, GNAI1, TFDP2, CACNG7, ESRRG, AARS1, SPECC1, NF1, ABCA2, RPP25, KAT6B, AJAP1, CABP4, DAGLA, CPLX1, ATP6V0A1, UHRF2, AGO2, ARHGAP12, CTNND2, ZDHHC8, RAD54L2, ROBO2, YTHDF2, ARIH2, HS3ST5, BBX, SCMH1, XPO4, CHN1, HCN1, RALGPS1, PACS1, NOVA1, RAP2B, GSG1L, OSBPL6, HNRNPA1, GPR158, DYNLL2, MEIS2, SRCIN1, TSC1, GIGYF2, GRK2, HIVEP2, UBE2E2, WDR37, THAP11, NANOS3, FGF12, RARS2, MSH6, PURG, TEAD1, CCDC85B, ERI3, CPEB2, MAPK8IP3, FBXO33, KCNC2, PACSIN2, CLK4, PSD, FAM76B, FAM117B, FYN, RERG, MACIR, THSD7A
Column: 41467_2023_39946_MOESM4_ESM.xlsx-Gene_sets-Gene_set_EA

Paper: PMC10345092 (part 1 of 2)
